Paper: PMC13808891 (part 2 of 3)
Gene lists read by software from the paper's tables and supplementary files (Rummagene). Names were converted to human gene symbols, whatever the organism studied; row order is not kept.

Column: 41598_2026_73915_MOESM6_ESM.xlsx-DC_Con_vs_W0164-Gene
Genes (2463): A4GALT, ABAT, ABCA10, ABCA5, ABCA9, ABCB1, ABCB9, ABCC2, ABCC5, ABCD2, ABCG2, ABHD11, ABHD12B, ABHD14B, ABHD17C, ABHD2, ABI3, ABI3BP, ABL2, ABLIM1, ABTB2, ACAP3, ACE, ACER2, ACKR4, ACOT11, ACOT9, ACOX2, ACP2, ACP3, ACP6, ACSBG2, ACSL1, ACSL4, ACSS1, ACTR3C, ADA, ADAM12, ADAM15, ADAM19, ADAM23, ADAM28, ADAMDEC1, ADAMTS14, ADAR, ADARB1, ADAT2, ADCY6, ADGRF5, ADGRG2, ADGRG6, ADHFE1, ADISSP, ADM, ADORA2B, ADORA3, ADRB2, ADSS1, ADTRP, AFAP1L1, AFDN, AFF2, AGAP9, AGFG2, AGPAT4, AGRN, AHDC1, AHR, AIF1, AIFM2, AIG1, AIM2, AK4, AK8, AKT1S1, AKT3, ALAD, ALAS1, ALDH1L2, ALDH2, ALDH5A1, ALDH7A1, ALOX15, ALOX15B, ALPK3, AMDHD1, AMIGO1, AMOTL1, AMPD3, AMZ1, ANG, ANGPTL4, ANK1, ANKDD1B, ANKLE1, ANKLE2, ANKRD1, ANKRD18A, ANKRD33B, ANLN, ANO9, ANXA10, ANXA9, AOX1, AP1B1, AP1S3, AP2A2, APBA1, APBA3, APBB1IP, APBB2, APOBEC3F, APOBEC3G, APOBEC4, APOC1, APOL1, APOL2, APOL3, APOL4, APOL6, APOO, APPL2, AQP3, AQP9, ARAP2, ARAP3, ARFGAP3, ARHGAP26, ARHGAP31, ARHGAP4, ARHGAP6, ARHGAP9, ARHGEF17, ARHGEF26, ARHGEF28, ARHGEF6, ARHGEF9, ARID5B, ARL3, ARL5A, ARL5B, ARL8B, ARMC2, ARMCX2, ARNT2, ARPIN, ARVCF, ASAP1, ASAP2, ASB13, ASF1B, ASGR1, ASPM, ASPN, ASRGL1, ASTL, ASTN2, ATAD2, ATF3, ATF5, ATG4C, ATOX1, ATP10B, ATP11C, ATP1A4, ATP1B2, ATP23, ATP2C2, ATP5MGL, ATP6V0D2, ATP6V0E2, ATP6V1H, ATP8B2, ATP8B3, ATP8B4, ATP9A, ATPAF1, AUNIP, AUTS2, AVIL, AXDND1, AXL, B3GALT2, B3GLCT, B3GNT7, B4GALT1, B4GALT5, B4GAT1, B9D2, BAALC, BACE1, BAIAP2, BANK1, BASP1, BATF, BATF2, BATF3, BAZ1A, BAZ2A, BBOF1, BCAR1, BCAS1, BCL11A, BCL2, BCL2A1, BCL2L11, BCL2L14, BCL3, BCL9L, BCORL1, BEX3, BHLHE40, BHLHE41, BID, BIN1, BIRC2, BIRC3, BLM, BLVRB, BMAL2, BMP1, BMP6, BMP8B, BMPR2, BOLL, BRCA1, BRCA2, BRD3OS, BRMS1L, BST1, BST2, BTBD19, BTBD2, BTG1, BTG3, BTK, BUB1, BUB1B, C10orf105, C11orf21, C15orf61, C16orf54, C17orf100, C17orf107, C17orf58, C1RL, C1S, C1orf115, C1orf162, C1orf21, C21orf58, C2orf81, C3, C5orf15, C5orf58, CA11, CA12, CABLES1, CABP4, CACFD1, CACNA1D, CACNB4, CALCRL, CALHM2, CALHM6, CALM2, CAMK1, CAMK1G, CAMK2G, CAMKK1, CAPN11, CAPN5, CARD14, CARD9, CARHSP1, CARMIL1, CASKIN2, CASP5, CASP7, CASQ1, CASS4, CASZ1, CAT, CAVIN4, CBFA2T3, CBLN3, CBX8, CCDC106, CCDC112, CCDC120, CCDC149, CCDC15, CCDC170, CCDC171, CCDC198, CCDC28B, CCDC34, CCDC57, CCDC68, CCDC78, CCDC83, CCL1, CCL17, CCL2, CCL20, CCL22, CCL23, CCL3, CCL4, CCL5, CCL7, CCL8, CCNA2, CCNB1IP1, CCNB2, CCND2, CCNE1, CCNE2, CCNF, CCNK, CCNY, CCR2, CCR7, CCRL2, CCSER1, CCSER2, CD101, CD14, CD160, CD163, CD163L1, CD180, CD1A, CD1B, CD1C, CD1D, CD1E, CD2, CD200, CD200R1, CD22, CD226, CD244, CD274, CD28, CD300A, CD300E, CD300LB, CD36, CD37, CD38, CD40, CD40LG, CD44, CD48, CD5, CD52, CD58, CD6, CD80, CD82, CD83, CD9, CD93, CDA, CDC42EP2, CDC42EP3, CDC45, CDC6, CDC7, CDCA2, CDCA3, CDCA5, CDCA7, CDCA7L, CDCA8, CDH13, CDK1, CDK14, CDK5R1, CDKN1A, CDKN2C, CDKN3, CDYL2, CEACAM1, CEACAM19, CEACAM4, CEBPA, CEBPB, CELF6, CEMIP, CEMIP2, CENPA, CENPF, CENPH, CENPI, CENPK, CENPP, CENPU, CENPW, CEP131, CEP135, CEP41, CEP55, CEP78, CEP85L, CERS6, CES3, CETP, CFAP184, CFAP44, CFAP61, CFB, CFD, CFLAR, CFP, CGAS, CGN, CGNL1, CHAF1B, CHEK1, CHEK2, CHI3L1, CHI3L2, CHID1, CHMP4B, CHMP5, CHN1, CHN2, CHPT1, CHRNA10, CHRNB2, CHRND, CHRNE, CHST14, CHST2, CHST7, CIART, CIMAP1B, CIT, CKAP2, CKAP2L, CKAP4, CKB, CKLF, CKMT2, CKS2, CLCF1, CLDN1, CLDN12, CLDN7, CLEC10A, CLEC11A, CLEC1A, CLEC4A, CLEC4D, CLEC4E, CLEC6A, CLEC7A, CLHC1, CLIC4, CLTCL1, CLU, CMPK2, CMTM6, CMTM7, CMTM8, CMTR1, CMYA5, CNKSR3, CNN3, CNOT10, CNPY3, CNRIP1, CNTNAP1, COA1, COBL, COL13A1, COL4A2, COL5A3, COL6A2, COMMD6, COQ8A, CORIN, CORO1A, CORO2A, COXFA4L3, CP, CPNE9, CPVL, CR1L, CRACD, CRACDL, CREB3L4, CRIM1, CRISPLD2, CRTAM, CRTAP, CRYL1, CSF1, CSF1R, CSF2RB, CSF3R, CSGALNACT1, CSNK2A3, CSRNP1, CSRNP2, CSRP2, CST7, CSTA, CTDSPL, CTHRC1, CTNNAL1, CTNNBIP1, CTSF, CTSV, CTTN, CTTNBP2, CUL1, CXCL1, CXCL10, CXCL16, CXCL2, CXCL3, CXCL5, CXCL8, CXCL9, CXCR4, CXCR5, CXorf65, CYB561A3, CYB5A, CYB5R1, CYB5R2, CYB5R5, CYBB, CYBRD1, CYP19A1, CYP27B1, CYP2U1, CYP7B1, CYRIA, CYSLTR1, CYTH1, CYTIP, CYYR1, DAB2, DAPP1, DBP, DCLK2, DCP1A, DCUN1D3, DCUN1D4, DCXR, DDAH1, DDAH2, DDIAS, DDIT4, DDR2, DDX11, DDX43, DDX60, DDX60L, DEF6, DEF8, DENND11, DENND2B, DENND2C, DENND3, DENND4C, DENND5A, DEPDC4, DEPP1, DEPTOR, DESI1, DGCR6L, DGKD, DGKE, DHFR, DHRS3, DHRS9, DHX58, DIP2A, DIPK1A, DIRAS1, DLG2, DLG5, DLGAP2, DLGAP4, DLGAP5, DLK2, DMD, DMXL2, DNA2, DNAAF10, DNAH11, DNAH17, DNAH3, DNAH7, DNAI3, DNAJA1, DNAJB6, DNAJC6, DNAJC9, DNLZ, DNM1, DNMBP, DNMT1, DNMT3A, DNMT3L, DOCK4, DOK2, DOK6, DOT1L, DPCD, DPEP2, DPY19L3, DPYSL3, DPYSL4, DRAM1, DSCC1, DSE, DSG2, DSP, DTL, DTX1, DTX2, DTX3L, DUSP2, DUSP23, DUSP4, DUSP5, DUSP7, DUT, DVL3, DYNC2H1, DYNLT1, DYNLT4, DYRK1B, DYRK3, DZANK1, E2F1, E2F7, E2F8, EBF1, EBI3, EBPL, ECE1, ECHDC1, ECM2, EDA2R, EDARADD, EDEM1, EEF1AKMT3, EEIG2, EEPD1, EFHC1, EFNA4, EFR3B, EGR1, EGR3, EHD1, EHF, EIF2AK2, EIF4EBP1, ELF3, ELOVL7, EMB, EME1, EMP1, ENC1, ENDOV, ENGASE, ENPP2, ENTHD1, ENTPD1, ENTPD5, ENTR1, ENTREP1, EPAS1, EPB41L3, EPB41L4A, EPB41L5, EPCIP, EPDR1, EPHB6, EPHX1, EPN2, EPOP, EPOR, EPS8, EPSTI1, EREG, ERICH1, ERMN, ERN1, ESCO2, ETS2, ETV3, ETV6, EVI2A, EVI2B, EVL, EXD3, EXO1, EYA4, EZH2, F11R, F13A1, F3, F8, FAM111B, FAM117B, FAM124A, FAM13A, FAM151A, FAM161A, FAM168A, FAM177A1, FAM186B, FAM50B, FAM78A, FAM90A1, FANCA, FANCB, FANCE, FANCI, FAS, FAT2, FAXDC2, FBLIM1, FBRS, FBXL2, FBXL4, FBXO16, FBXO36, FBXO6, FCAR, FCER1A, FCER2, FCGR2B, FCGR2C, FCGRT, FCHO1, FDXR, FERMT2, FES, FFAR2, FGFBP3, FGFR1, FGL2, FHL1, FIGNL1, FILIP1L, FITM2, FJX1, FKBP7, FLACC1, FLI1, FLT3, FMNL1, FMNL2, FMNL3, FNBP1, FNDC3B, FOLR2, FOS, FOSL2, FOXD2, FOXD4, FOXO1, FOXO3B, FOXRED2, FPGS, FPR2, FRAT1, FRAT2, FRK, FRMD4B, FRMD5, FRMD6, FRRS1, FSCN1, FSD1L, FSTL1, FSTL3, FTH1, FUCA1, FUT4, FUZ, FXYD5, FXYD6, FZD2, FZD3, FZD8, G0S2, GABRR2, GADD45A, GADD45B, GALK1, GALM, GALNT18, GALNT3, GAREM2, GARIN1A, GARNL3, GAS2L3, GASK1A, GATM, GBP1, GBP2, GBP3, GBP4, GBP5, GCH1, GCHFR, GCLC, GCNT1, GCNT4, GCSAM, GDA, GDE1, GDPD1, GDPD3, GDPD5, GEM, GFPT1, GGT5, GGTA1, GHDC, GIMAP1, GIMAP7, GINS1, GINS2, GINS3, GJB2, GJD3, GK, GK3, GKAP1, GLCCI1, GLCE, GLI1, GLIPR1, GLIS3, GLRA1, GLS, GLT1D1, GLTPD2, GMFG, GMPR, GNA12, GNA13, GNAI1, GNAL, GNG2, GNG7, GNPDA1, GOLGA8H, GP1BA, GPBAR1, GPBP1, GPC5, GPD1L, GPD2, GPNMB, GPR132, GPR137B, GPR137C, GPR141, GPR146, GPR153, GPR155, GPR156, GPR157, GPR158, GPR162, GPR171, GPR183, GPR34, GPR52, GPR55, GPR82, GPR84, GPX2, GRAMD1A, GRAMD2B, GRAMD4, GRHL1, GRIK1, GRINA, GRIP2, GRK5, GRSF1, GTPBP1, GTPBP2, GTPBP3, GTPBP4, GTSE1, GUCY1A1, GUCY1B1, GUCY2C, GUCY2F, GYPC, GYS1, H1-0, H1-3, H1-5, H2AC11, H2AC12, H2AC13, H2AC16, H2AC17, H2AC21, H2AC4, H2BC13, H2BC15, H2BC17, H2BC21, H3C1, H3C10, H3C11, H3C2, H3C3, H4C1, H4C13, H4C2, H4C4, H4C5, H4C6, H6PD, HACD2, HACD4, HADH, HAL, HAMP, HAPLN3, HASPIN, HAUS5, HBEGF, HCAR2, HCAR3, HCFC1R1, HCK, HDAC5, HDX, HECTD2, HECW2, HELB, HELZ2, HERC5, HERC6, HES6, HESX1, HEYL, HGF, HHEX, HIF1A, HIGD1C, HINT2, HIRIP3, HIVEP1, HIVEP2, HLA-DMA, HLA-DMB, HLA-DOB, HLA-F, HLTF, HMG20B, HMGB2, HMGCS1, HMOX1, HOMER3, HPCAL1, HPGD, HPGDS, HPSE, HRH1, HS2ST1, HS3ST3B1, HSBP1L1, HSD11B1, HSD17B8, HSF4, HSH2D, HTR2B, HTR7, HYDIN, HYOU1, ICA1L, ICAM1, ICOSLG, ID2, IDH1, IDH2, IDO1, IER3, IER5, IER5L, IFI27, IFI27L2, IFI35, IFI44, IFI44L, IFI6, IFIH1, IFIT1, IFIT2, IFIT3, IFIT5, IFITM1, IFITM3, IFNAR1, IFNLR1, IFT172, IFT22, IFT27, IGF1R, IGFBP4, IGLON5, IGSF10, IGSF22, IGSF3, IGSF8, IKBIP, IKBKE, IKZF2, IKZF4, IL11RA, IL12B, IL12RB2, IL15, IL15RA, IL16, IL18, IL1A, IL1B, IL1RN, IL20RB, IL22RA2, IL23A, IL23R, IL2RA, IL2RG, IL31RA, IL32, IL4I1, IL4R, IL6ST, IL7, IL7R, IMPA2, ING2, INHBA, INKA2, INO80D, INPP4B, INPP5D, INPP5J, INSIG2, INSR, INTU, IPCEF1, IQCK, IQGAP3, IRAG2, IRAK2, IRF1, IRF2, IRF4, IRF7, IRF9, ISG20, ISYNA1, ITGA1, ITGA10, ITGA4, ITGA9, ITGAL, ITGB5, ITGB8, ITIH1, ITM2C, ITPKB, ITPR1, ITPRIP, ITPRIPL1, JADE2, JADE3, JAG1, JAK1, JAK3, JAML, JCAD, JMJD7, JPH4, KANK1, KANK2, KAT2A, KAZN, KBTBD6, KCNA10, KCNA3, KCNAB2, KCNE1, KCNE3, KCNJ2, KCNJ5, KCNK5, KCNK6, KCNMB1, KCNMB4, KCNN1, KCNQ1, KCNQ3, KCNRG, KCNS1, KCNS2, KCTD12, KCTD15, KCTD4, KDM2B, KDM6A, KDM6B, KIAA0040, KIAA0825, KIAA0930, KIAA1671, KIF11, KIF14, KIF15, KIF17, KIF18A, KIF1B, KIF20A, KIF20B, KIF24, KIF2A, KIF2C, KIF3A, KIFC1, KIFC2, KL, KLC2, KLF12, KLF4, KLF5, KLF6, KLF9, KLHDC8B, KLHL25, KLHL28, KLHL29, KLHL41, KLRG1, KMO, KMT2A, KNL1, KNOP1, KPNA2, KPNB1, KRABD3, KREMEN2, KRT10, KSR1, KYAT1, KYNU, L3MBTL4, LAD1, LAMA3, LAMB3, LAMP3, LAP3, LARGE1, LAT2, LCP1, LCP2, LDLR, LDLRAD3, LDLRAD4, LGALS3BP, LGMN, LGR4, LHFPL2, LHFPL6, LIG1, LILRA5, LILRB1, LILRB4, LILRB5, LIMCH1, LIMK2, LIN9, LIPA, LIPE, LITAF, LMNB1, LMO2, LMO3, LMOD3, LNP1, LONRF1, LOX, LOXL3, LPAR6, LPCAT4, LRATD2, LRCH3, LRG1, LRP12, LRP5, LRRC1, LRRC23, LRRC25, LRRC27, LRRC3, LRRC32, LRRC45, LRRC74A, LRRN3, LRRTM2, LSMEM1, LSR, LSS, LTA, LTA4H, LTB4R, LTB4R2, LTBP2, LY6E, LY75, LY86, LY9, LYL1, LYN, LYPLAL1, LYRM1, LYRM9, LYSMD2, LYST, LZTFL1, M1AP, MACC1, MACROH2A2, MAD2L1, MAF, MAFF, MAML3, MAMLD1, MAN1C1, MAOA, MAP1LC3A, MAP2K3, MAP3K13, MAP3K14, MAP3K8, MAP4K1, MAP7, MAPK11, MAPK3, MARCHF3, MARCHF9, MARCKS, MARCKSL1, MARCO, MARVELD1, MARVELD2, MB21D2, MBNL3, MBOAT1, MBP, MCCC2, MCF2, MCL1, MCM10, MCM2, MCM3, MCM6, MCM8, MCOLN2, MCTP1, MCUB, MCUR1, ME1, ME3, MEF2C, MEFV, MEGF10, MEGF6, MEI1, MEIKIN, MEIS3, MELTF, MEP1A, MET, METAP1D, METTL1, METTL21C, MEX3B, MFGE8, MFN1, MFNG, MFSD12, MGAM2, MGAT3, MGLL, MGST2, MICALL1, MIEF2, MIF4GD, MINDY1, MINK1, MKI67, MKNK1, MLF1, MLLT6, MMD, MMP12, MMP14, MMP25, MMP7, MMP9, MMS22L, MN1, MNDA, MNS1, MORC4, MORN2, MORN4, MOSPD3, MOV10, MPG, MPIG6B, MPP1, MPPE1, MPST, MPZL1, MPZL2, MPZL3, MRC1, MREG, MRM2, MRPL48, MRTFA, MS4A4A, MS4A6A, MSANTD3, MSC, MSH2, MSL3B, MSR1, MT1E, MT1F, MT1G, MT1X, MT2A, MTAP, MTARC1, MTCL1, MTF1, MTFMT, MTHFD2, MUC6, MUSK, MVP, MX1, MX2, MXD1, MXD4, MYBL1, MYBL2, MYBPC3, MYCL, MYD88, MYH11, MYO10, MYO1A, MYO1D, MYO1G, MYO5C, MYO7A, MYOM2, MYPOP, N4BP1, N4BP2L1, NAA25, NAALADL2, NAIP, NAMPT, NAPA, NAPRT, NAV1, NAV2, NBN, NBPF1, NCAPG, NCAPG2, NCAPH, NCCRP1, NCDN, NCF1, NCF2, NCF4, NCK2, NCKAP1, NCS1, NDC80, NDE1, NDRG1, NECAB3, NECTIN2, NECTIN3, NEFH, NEGR1, NEO1, NET1, NEURL3, NEXN, NF1, NFAT5, NFATC2, NFE2, NFE2L3, NFIA, NFIL3, NFKB1, NFKB2, NFKBIA, NFKBIB, NFKBID, NFKBIE, NFKBIZ, NFXL1, NHERF1, NHSL2, NIBAN1, NID1, NID2, NINJ1, NINJ2, NINL, NIPAL4, NISCH, NLRC4, NLRC5, NLRP1, NLRP12, NME4, NMI, NMNAT3, NOL4L, NOTCH4, NPIPB3, NPIPB4, NPIPB5, NPL, NPM3, NPPA, NPRL2, NR1H3, NR4A3, NREP, NRP2, NSUN7, NT5C3A, NT5C3B, NT5DC2, NT5DC3, NT5E, NTN1, NUAK2, NUB1, NUBPL, NUCB2, NUDT1, NUDT16, NUDT7, NUF2, NUP210, NUP98, NUSAP1, NXT2, OAS1, OAS2, OAS3, OASL, OAZ2, OAZ3, OCLN, OGN, OLFML2A, OLFML3, OLR1, OMD, OPHN1, OPRL1, OPTN, OR5B21, ORC1, ORC6, OSBPL11, OSBPL5, OSBPL6, OSBPL7, OSBPL9, OSMR, OTOA, OTULINL, OVGP1, OXCT1, OXNAD1, OXR1, P2RX1, P2RX4, P2RX5, P2RY1, P2RY10, P2RY11, P2RY13, P2RY14, PAIP2B, PAK1, PANX1, PAQR4, PAQR7, PAQR8, PARL, PARP10, PARP12, PARP14, PARP9, PARVG, PATL1, PAX5, PAX6, PCDH9, PCDHGB7, PCED1B, PCLAF, PCNA, PCNX1, PCYOX1L, PDCD1LG2, PDE4B, PDE4D, PDE4DIP, PDE6H, PDE7B, PDE8A, PDGFRA, PDGFRL, PDK2, PDK3, PDK4, PDLIM2, PDP1, PDPN, PDSS1, PDZD7, PEAK3, PECR, PEDS1, PEG3, PELI2, PEMT, PER3, PEX11A, PFKFB2, PFKFB3, PFN2, PGAP1, PGM2L1, PGM5, PGPEP1, PHETA1, PHEX, PHF11, PHLDB1, PHLDB3, PHOSPHO1, PHTF2, PI4K2B, PIEZO2, PIK3C2B, PIK3IP1, PIK3R3, PIM1, PIM2, PIM3, PIP4P2, PIP5K1B, PITHD1, PITPNB, PITPNC1, PITPNM2, PIWIL4, PKD1L3, PKD2, PKIB, PKN3, PKP4, PLA1A, PLA2G15, PLAGL1, PLAGL2, PLAUR, PLB1, PLBD1, PLCB1, PLCB2, PLCB4, PLCE1, PLCL1, PLD1, PLD2, PLEKHA5, PLEKHG1, PLEKHG2, PLEKHG3, PLEKHM3, PLK1, PLK3, PLK4, PLPPR2, PLSCR1, PLXDC2, PLXNA1, PLXNA2, PLXNC1, PM20D2, PMAIP1, PMEPA1, PMFBP1, PML, PNKD, PNMA1, PNP, PNPLA1, PNPLA7, PNPT1, PNRC1, POGLUT1, POLD1, POLE2, POLQ, POLR2A, POLR3GL, POMZP3, PON2, POPDC2, PPA1, PPARD, PPIF, PPM1K, PPP1R14C, PPP1R15A, PPP1R15B, PPP1R16B, PPP1R17, PPP1R18, PPP3CC, PRADC1, PRAME, PRAP1, PRB2, PRC1, PRDM1, PRDM8, PRIM1, PRKACB, PRKAG2, PRKAR2B, PRKCE, PRKN, PRNP, PROCR, PROS1, PRPF3, PRPF40B, PRR11, PRR5L, PRRC2C, PRRT2, PRRX1, PRUNE2, PSD, PSD3, PSMA2, PSMA6, PSMB9, PSME1, PSME2, PSRC1, PSTPIP1, PSTPIP2, PTCRA, PTGDR, PTGER2, PTGER3, PTGER4, PTGFRN, PTGIR, PTGS1, PTGS2, PTK2B, PTPN1, PTPN12, PTPN2, PTPN22, PTPRJ, PTPRK, PTPRM, PTPRO, PUS10, PVR, PXMP2, PXMP4, PYCARD, PYGL, PZP, QPRT, RAB12, RAB20, RAB23, RAB29, RAB30, RAB32, RAB3D, RAB3IP, RAB40B, RAB42, RAB6B, RAB8B, RABGAP1L, RACGAP1, RAD21, RAD51, RAD51AP1, RAD51C, RAD54L, RAG1, RANBP17, RAP1B, RAP2C, RAPGEF1, RAPGEF2, RAPGEF5, RARRES1, RASGRP1, RASGRP4, RASL11A, RASL11B, RASSF1, RASSF4, RBFOX2, RBMXL1, RBP1, RBPMS, RCAN1, RCBTB1, RCBTB2, RCCD1, RCN1, RCN3, RDH10, REC8, RECQL4, REEP4, REL, RELA, RELB, RELL2, REM2, REPIN1, REPS2, RETREG1, RFC2, RFC4, RFTN1, RFX2, RGCC, RGL2, RGL3, RGS1, RGS13, RGS14, RGS16, RGS18, RGS19, RGS20, RHBDF1, RHBDF2, RHBDL2, RHD, RHEBL1, RHOB, RHOBTB1, RHOH, RHOQ, RHPN2, RICTOR, RIDA, RIGI, RILPL2, RIMBP3, RIMS3, RIPK2, RIPOR3, RITA1, RMDN2, RNASE1, RNASE4, RNASE6, RNASET2, RND3, RNF115, RNF125, RNF130, RNF144A, RNF144B, RNF145, RNF150, RNF166, RNF175, RNF19B, RNF213, RNF43, ROBO1, ROBO3, ROR1, RPGRIP1, RPL39L, RPP25, RPP40, RPS6KA2, RPS6KA5, RRM2, RRP1B, RRS1, RSAD2, RSPH4A, RTKN, RTL10, RTL5, RTP4, RUBCN, RUBCNL, RUFY3, RUNX2, RUNX3, RXRA, RYR1, S100A1, S100A4, S100B, S1PR1, SAMD13, SAMD4B, SAMD9, SAMD9L, SAMSN1, SAMTOR, SAPCD2, SAT1, SBNO2, SCAI, SCAMP2, SCARB1, SCCPDH, SCIN, SCN11A, SCN1B, SCN9A, SCUBE2, SDC3, SDC4, SDHAF3, SEC16B, SEC24A, SECISBP2L, SELENOM, SEMA3A, SEMA3C, SEMA4A, SEMA4D, SEMA6B, SEMA7A, SEPTIN8, SEPTIN9, SERPINA1, SERPINB2, SERPINB9, SERPINE1, SERPING1, SESN1, SESN3, SEZ6, SEZ6L, SFRP4, SFXN2, SGK1, SGO2, SGPP2, SH2D3C, SH3BGR, SH3PXD2B, SH3RF1, SHB, SHCBP1, SHE, SHFL, SHISA4, SHMT1, SHROOM3, SIAH2, SIDT1, SIGIRR, SIGLEC1, SIGLEC10, SIK1, SIK3, SINHCAF, SIPA1L1, SIRPA, SIRPB2, SIRPD, SIT1, SIX5, SKA1, SKA3, SKIL, SLAMF1, SLAMF6, SLAMF7, SLC12A7, SLC12A9, SLC16A1, SLC16A10, SLC16A6, SLC16A7, SLC16A9, SLC17A9, SLC18B1, SLC1A2, SLC1A3, SLC22A23, SLC22A4, SLC24A4, SLC25A15, SLC25A25, SLC25A28, SLC25A42, SLC25A48, SLC26A11, SLC27A2, SLC2A4RG, SLC2A6, SLC2A8, SLC2A9, SLC30A4, SLC31A2, SLC35D4, SLC35E3, SLC35F2, SLC35F3, SLC36A1, SLC36A3, SLC36A4, SLC37A2, SLC38A6, SLC39A10, SLC39A13, SLC39A14, SLC39A8, SLC40A1, SLC41A2, SLC43A1, SLC43A2, SLC44A1, SLC45A4, SLC46A1, SLC46A2, SLC46A3, SLC47A1, SLC48A1, SLC4A5, SLC4A7, SLC4A8, SLC5A3, SLC6A12, SLC7A1, SLC7A11, SLC7A5, SLC7A8, SLC9A8, SLC9B2, SLCO2B1, SLCO3A1, SLCO5A1, SLFN11, SLFN5, SLIT1, SLITRK4, SMAD3, SMAD7, SMARCD3, SMC1B, SMCO2, SMIM18, SMPD3, SMTNL1, SNAI3, SNCA, SNRNP25, SNTB1, SNX10, SNX21, SNX24, SOCS2, SOCS3, SOD2, SORD, SORL1, SOWAHD, SOX12, SOX13, SOX5, SP110, SP140, SPA17, SPACA9, SPAG5, SPARC, SPATA31G1, SPATA6, SPATA7, SPATC1, SPEN, SPHK1, SPICE1, SPIN3, SPINDOC, SPMIP2, SPPL2A, SPRED2, SPSB1, SPTA1, SPTB, SPTBN5, SPTLC3, SQLE, SRC, SREBF2, SRGAP2, SRGAP3, SRGN, SRI, SRSF12, SSBP2, SSBP4, SSPN, SSX2IP, ST14, ST3GAL1, ST3GAL2, ST3GAL4, ST3GAL6, ST6GAL1, ST8SIA4, STAB1, STAC, STAMBPL1, STAP2, STARD13, STARD4, STARD9, STAT1, STAT2, STAT3, STAT4, STAT5A, STEAP1B, STEAP3, STEAP4, STING1, STK17A, STK17B, STK26, STK32C, STK39, STK4, STMN1, STOM, STON2, STRIP2, STX10, STX11, STX2, SUCNR1, SULF1, SULT1A1, SUMO4, SUN2, SUSD3, SUSD6, SUZ12, SVEP1, SYCP2L, SYDE2, SYK, SYMPK, SYN1, SYNC, SYNE1, SYNGR1, SYNGR3, SYNM, SYNPO2, SYT1, TAB2, TACC3, TAGAP, TAL1, TAMALIN, TANC2, TANK, TAP1, TAP2, TAPBP, TARS1, TAS2R39, TBC1D10C, TBC1D13, TBC1D14, TBC1D17, TBC1D22B, TBC1D24, TBC1D30, TBC1D8, TBC1D9, TBK1, TBXAS1, TCF19, TCF7L2, TCHH, TDG, TDRD7, TDRKH, TECR, TECTA, TEKTIP1, TENT4A, TEX14, TFAP2C, TFCP2L1, TFPI, TFRC, TG, TGFA, TGFBR3, TGIF1, THBS1, THEM4, THEM6, THEMIS2, THRA, TIAM2, TICAM1, TICRR, TIMM21, TIMMDC1, TIMP1, TIPE2, TJP1, TJP2, TK2, TLCD3A, TLCD5, TLE1, TLN2, TLR4, TLR5, TLR7, TM6SF1, TMC6, TMC8, TMCC2, TMCC3, TMEM106C, TMEM107, TMEM117, TMEM121B, TMEM123, TMEM131, TMEM131L, TMEM132A, TMEM138, TMEM139, TMEM150C, TMEM154, TMEM169, TMEM170B, TMEM217, TMEM236, TMEM243, TMEM255A, TMEM266, TMEM268, TMEM273, TMEM39A, TMEM41A, TMEM45B, TMEM53, TMEM63B, TMEM64, TMEM65, TMEM67, TMEM70, TMEM71, TMEM72, TMEM80, TMEM86A, TMEM91, TMEM97, TMIGD3, TMPRSS13, TMT1A, TNC, TNF, TNFAIP2, TNFAIP3, TNFAIP6, TNFAIP8, TNFRSF11A, TNFRSF25, TNFRSF9, TNFSF10, TNFSF13B, TNFSF15, TNFSF18, TNFSF4, TNFSF8, TNFSF9, TNIK, TNIP1, TNIP2, TNIP3, TNS1, TOM1, TOMM34, TOP1MT, TOP2A, TOR1B, TOX, TP53BP2, TP53INP1, TP53INP2, TPCN1, TPD52, TPM1, TPM2, TPST1, TPST2, TPX2, TRABD2A, TRADD, TRAF1, TRAF2, TRAF3IP2, TRAF3IP3, TRAF5, TRAFD1, TRAIP, TRAM2, TREM1, TREM2, TREML1, TRIB3, TRIM2, TRIM22, TRIM32, TRIM5, TRIM56, TRIM69, TRIM7, TRIP10, TRIP13, TRIQK, TRIT1, TRMT9B, TRPA1, TRPV1, TSC22D1, TSC22D2, TSFM, TSKU, TSLIG3C, TSPAN11, TSPAN13, TSPAN15, TSPAN2, TSPAN32, TSPAN33, TST, TTC39A, TTC39C, TTC7A, TTC7B, TTC9, TTN, TTYH2, TUBB2B, TVP23A, TXK, TXN, TXNDC16, TXNRD3, TYMP, TYMS, TYRO3, UACA, UBALD2, UBD, UBE2C, UBE2L6, UBE2T, UBE2Z, UBE3D, UBR4, UBTD1, UBXN11, UCHL1, UGCG, UHRF1, ULK2, ULK3, UNC119B, UNC13A, UNC5B, UNC5C, UNC80, UNC93B1, UNG, UPP1, UQCC5, USP11, USP12, USP13, USP18, USP44, USP50, USP53, UXS1, VASN, VAT1L, VAV2, VAV3, VCAN, VEGFA, VILL, VMA22, VNN1, VOPP1, VPS37C, VRK2, VSIG10, VWA5A, VWCE, WARS1, WDR17, WDR31, WDR49, WDR54, WDR76, WDR77, WDR88, WDR91, WEE1, WHRN, WLS, WNT4, WNT5A, WNT5B, WSCD2, WTAP, WWOX, WWTR1, XAF1, XPNPEP2, XRCC2, XRN1, XYLB, YIF1B, YPEL3, YPEL4, YWHAH, ZBP1, ZBTB10, ZBTB17, ZBTB7C, ZC3H12A, ZC3H12C, ZC4H2, ZCCHC24, ZDHHC14, ZDHHC18, ZEB1, ZER1, ZFP36L2, ZFTA, ZFYVE9, ZGLP1, ZHX1-C8orf76, ZHX2, ZHX3, ZKSCAN4, ZMIZ2, ZMYND15, ZNF219, ZNF267, ZNF281, ZNF285, ZNF30, ZNF331, ZNF365, ZNF366, ZNF367, ZNF404, ZNF439, ZNF443, ZNF485, ZNF491, ZNF519, ZNF530, ZNF573, ZNF608, ZNF618, ZNF620, ZNF641, ZNF665, ZNF69, ZNF703, ZNF704, ZNF711, ZNF724, ZNF726, ZNF730, ZNF74, ZNF774, ZNF823, ZNF827, ZNF850, ZNF878, ZNF90, ZNF93, ZNFX1, ZNG1B, ZNG1E, ZNRF3, ZP3, ZSWIM4, ZSWIM5, ZWINT
